Gene lists read by software from the paper's tables and supplementary files (Rummagene). Names were converted to human gene symbols, whatever the organism studied; row order is not kept.

Genes (6): CCN1, CCN2, CCN3, CCN4, CCN5, CCN6
Column: 40246_2015_Article_46.nxml--Unified_nomenclature
Caption: the initials of the first three members of this group of genes [i.e., cysteine-rich 6**1**]  Nomenclature and chromosomal location of the genes encoding CCN proteins in the human and mouse genomeCYR61CTGFNOVWISP1WISP2WISP3

Genes (5): CCN1, CCN2, CCN4, CCN5, CCN6
Column: 40246_2015_Article_46.nxml--Approved_gene_symbol

Paper: PMC4579636
